Paper: PMC6203201 (part 1 of 2)
Source: Rummagene, which extracts columns of genes from supplementary tables. Genes are given as human symbols even where the study used another organism, and not in the table's order.

Column: 13059_2018_1551_MOESM8_ESM.xlsx-3_pA_sites-Unnamed_7
Caption: sites (Additional file 7). For genes with greater than two polyadenylation sites (Additional file **8**)  Polyadenylation site use with quiescence for genes with more than two polyadenylation sites. (XLSX 537 kb)
Genes (469): ACO2, ACSL3, ACTR8, ADK, AIG1, AIMP1, AK2, ALG13, ALG14, AMD1, AMZ2, ANAPC13, ANKRD11, ANP32A, APLP2, APTX, ARF4, ARIH2, ARL1, ARLN, ARPP19, ASAH1, ASCC1, ASMTL, ATAD1, ATL3, ATP1B3, ATP2B1, ATP5PB, ATP5PD, ATP6V1C1, ATP6V1E1, ATP6V1G1, AXL, BDH2, BFAR, BID, BLOC1S4, BNIP2, BNIP3L, BTF3L4, C14orf119, C14orf132, C15orf40, C15orf61, C1GALT1C1, C1orf52, C22orf39, C3orf38, C9orf78, CACYBP, CALM2, CAMK2D, CAPN2, CAV1, CCDC47, CCDC80, CCND1, CCNL2, CD164, CD55, CDC50A, CEP57, CEP57L1, CEP70, CETN2, CFL2, CHCHD7, CHMP2B, CISD1, CKAP2, CLCC1, CLIC4, CLN5, CLTC, CMSS1, CNOT7, CNOT9, COA3, COL3A1, COL5A1, COPS6, COX11, COX16, CPNE3, CPSF2, CPSF6, CREB3, CREM, CRYZL1, CSDE1, CSE1L, CSNK1E, CSNK2A1, CTNNA1, CTSC, CTTN, CUL4A, CUL4B, CWF19L1, CYB5B, DAB2, DAZAP1, DCAF13, DCAF8, DCBLD2, DCTN6, DDX46, DEDD, DEGS1, DIMT1, DKC1, DLGAP4, DNAJB12, DNAJB4, DNAJC19, DNASE2, DRAM1, DSEL, DST, DYNLT3, EBNA1BP2, EFHD2, EID1, EIF1, EIF1B, EIF2B3, EIF4E, EIF4E2, EIF4EBP2, ERCC1, ERLEC1, ERP44, ERVK3-1, ESD, EZR, FAM204A, FAM32A, FASTKD2, FDFT1, FGFR1OP2, FKBP1A, FNDC3B, FTSJ1, FXR1, GABPB1, GALNT1, GDE1, GFM1, GFPT1, GINM1, GLO1, GNAI1, GNAI3, GNG2, GOLT1B, GOT1, GPBP1L1, GPN3, GPNMB, GPX8, GSPT1, GSTM3, GTF2A2, GTF2F2, GTF2H1, GTF3C3, GTPBP4, HEBP2, HLA-E, HMGN1, HMGN3, HNRNPA1, HNRNPA3, HNRNPDL, HNRNPF, HNRNPLL, HP1BP3, HSDL2, HSPA13, HSPA14, HTATIP2, HTRA2, HYCC1, IER3IP1, IFI16, IFT22, IFT38, IFT43, ILF3, INSIG1, IP6K2, IPO9, IRF2BP2, KGD4, KIF5B, KLC1, KLHL7, KPNB1, L3HYPDH, LAMTOR3, LDHA, LGALS8, LIN7C, LLPH, LOX, LRP10, LSM3, LSM5, LUC7L, LUM, LYRM4, MAGEH1, MAP1LC3B, MAPK1, MAPKAPK5, MARCKS, MAX, MCFD2, ME1, MEAF6, MED31, MEIS1, MFAP1, MFF, MKKS, MKRN2, MLEC, MLX, MMUT, MOXD1, MRFAP1, MRGBP, MRPL14, MRPL20, MRPL3, MRPL47, MRPS11, MRPS17, MRPS7, MRTO4, MTAP, MTMR2, MTRF1L, MYADM, MYCBP, MYL12B, MYL6, N4BP2L2, NAA50, NACA, NAPG, NAXE, NDUFA5, NDUFB2, NEK6, NFYB, NIPSNAP3A, NKAP, NME4, NOL7, NQO1, NRP1, NTPCR, NUB1, NUCB2, NUDT4, NUDT5, NUP98, OAZ1, OGFOD1, OPTN, ORC4, ORMDL1, ORMDL2, OSTF1, PAK1, PAM, PBK, PCBP1, PCBP2, PCNP, PDHB, PDLIM5, PERP, PEX19, PGAP6, PGK1, PGM3, PHB1, PLAUR, PLPP1, PLRG1, PMPCB, PPIC, PPIL4, PPP4R1, PRELID3B, PRPF40A, PRSS23, PSMA4, PSMA7, PSMC2, PSMD11, PSMD14, PSMD8, PSME1, PSME3, PSME3IP1, PTGES3, PTMA, PTPMT1, RAB22A, RAB8A, RAC1, RAI14, RANBP1, RBMX, REEP5, RETREG2, RGS10, RHNO1, RHOA, RIOK1, RIOX2, RNASEH2B, RNF14, RPA3, RPE, RPF2, RPL15, RPL27A, RPL35A, RPL36, RPL37, RPL7, RPN1, RPS25, RRP15, RSL1D1, RSRC2, SAP30BP, SAR1B, SCCPDH, SEC23B, SEC61A1, SEL1L, SELENOS, SELENOT, SERPINE1, SERPINE2, SF3A1, SFPQ, SH3BGRL, SIKE1, SIRAL1, SLBP, SLC25A32, SLC25A6, SLC35F6, SNAP29, SNAPC1, SNRPD1, SNRPD3, SNRPF, SNRPG, SNX3, SOD1, SON, SPA17, SPARC, SQSTM1, SRD5A1, SRSF1, SRSF5, SRSF7, ST7, STARD4, STAT1, STC2, STK17A, STRN3, STT3A, STT3B, STX2, STX7, SUMO2, SUPT4H1, SURF4, SVIP, SYAP1, SYF2, SYNCRIP, SYS1, SZRD1, TARS1, TBC1D20, TBCA, TCEAL4, TCEAL8, TCEAL9, TFDP1, TFPI, TGFBI, THBS2, THUMPD3, TIMCC, TIMM22, TIMM8A, TIMM9, TIMP2, TIMP3, TLE5, TLN1, TM2D2, TM9SF1, TM9SF3, TMBIM4, TMBIM6, TMED4, TMEM165, TMEM237, TMEM242, TMEM263, TMEM267, TMEM38B, TMEM50B, TMEM70, TMEM9B, TMPO, TMSB10, TNPO1, TOMM5, TOR1AIP2, TPGS2, TPI1, TRAF7, TRAPPC2, TRIM22, TRMT10C, TRNP1, TUBE1, TXN, TXNDC15, TXNDC9, TXNL4A, UACA, UBE2D2, UBE2J1, UBQLN1, UQCRFS1, UTP11, UTP25, VBP1, VCF1, VPS26C, VPS35, WARS1, WDR1, WDR33, WDR41, WDR43, WIPI2, YPEL5, YWHAB, YY1, ZBTB38, ZCCHC10, ZFP36L1

Column: 13059_2018_1551_MOESM8_ESM.xlsx-4pA_sites-Unnamed_7
Genes (168): ABCF1, ABI1, ACTR3, ADAM10, ANAPC16, ANXA4, ARL6IP5, ARL8B, ARPC2, ARPC5, ATP2C1, ATP5F1E, AZIN1, BCAP29, BIRC5, BMERB1, BUB3, BZW1, C12orf75, C6orf120, C6orf89, CALU, CANX, CAPRIN1, CAPZA2, CAST, CAV2, CBX5, CCNB1, CCT4, CCT5, CCT6A, CD44, CD99, CDC42, CGGBP1, CNN3, COL1A2, COPS8, CWC15, CYBRD1, CZIB, DAZAP2, DBN1, DCTD, DENR, DERL1, DIABLO, DKK1, DLAT, DNAJA1, DUT, EMC8, ENSA, ERGIC2, ERO1A, EVA1A, FAM114A1, FDX1, FECH, FTH1, G3BP1, GNPNAT1, GORASP2, GRB2, GREM1, GRPEL1, GRSF1, HMGB1, HMGB3, HNRNPU, IDH3A, IDS, IFIT5, IKBIP, IPO5, ITM2B, JUN, KATNBL1, LAMP2, LARS1, LPAR1, LRRFIP2, LUC7L3, MAPK1IP1L, MAPKAP1, MED21, MED28, MED4, MED8, MPZL1, MRPL57, MRPS14, MYL12A, NAA15, NDFIP2, NDUFB6, NIP7, NIPA2, NSRP1, NUCKS1, NUDT3, PAFAH1B2, PAIP2, PAPOLA, PCYT1A, PFDN4, PHAX, PLIN2, PLSCR1, POLR1D, POLR2K, PPP1CB, PPP2R5C, PRKRA, PRPF18, PRPF38B, PSMB2, PSMD7, PTEN, QDPR, RAB11A, RABIF, RAN, RBM25, RER1, RIPK2, RNF7, RPL13, RPL23, RPP30, RPS27L, RPS8, RRM2, SCP2, SERF2, SERP1, SFT2D1, SGCB, SLC38A2, SLTM, SMU1, SNRPB2, SNX6, SOAT1, SPRYD7, SRA1, SRPRB, SRSF6, TFPI2, TMED7, TMEM50A, TMX1, TOMM20, TSPAN3, UBE2L3, UFM1, UGDH, UQCR11, VAPA, VPS37A, VTA1, XBP1, XRCC5, YIPF4, YWHAZ, ZMAT2, ZRANB2

Column: 13059_2018_1551_MOESM8_ESM.xlsx-5pA_sites-Unnamed_7
Genes (63): ANXA2, ASPH, B2M, BAG2, BBIP1, CALCOCO2, CAPZB, CBX3, CHMP1B, CHMP3, CNBP, CTSB, CYCS, DFFA, DNAJC10, DPH3, DSTN, EEF1E1, EIF3J, EIF5, ENY2, ETF1, FSTL1, GNG12, HNRNPC, HNRNPK, HPS1, HSBP1, MESD, PARVA, PDCD2, PIGK, PPP1R7, PPP2CA, PRMT2, PSMD12, RAB10, RAB18, RAB2A, RABEP1, RBM39, RNF115, RPL37A, SEC62, SERBP1, SH3GLB1, SMAD2, SRP14, SRSF11, SRSF3, SUMO3, TAF9, THY1, TMCO1, TMEM33, TOR1A, TRAM1, UBE2B, UBE2N, UBE2V2, VPS29, YWHAE, ZNF207

Column: 13059_2018_1551_MOESM8_ESM.xlsx-6pA_sites-Unnamed_7
Genes (29): ATG12, C11orf58, C6orf62, CALD1, COX20, CRIPT, ELOC, FAM177A1, GHITM, HSP90B1, HSPA9, KDELR2, MOB1A, NIFK, PAFAH1B1, PNN, POMP, SAP18, SET, SKP1, SPCS3, SSR3, TMEM167A, TPM2, TPM4, TSN, UBE2D3, UBE2F, UQCRB

Column: 13059_2018_1551_MOESM8_ESM.xlsx-7pA_sites-Unnamed_7
Genes (17): BCCIP, CSNK1A1, DCN, DEK, HSP90AA1, MRPL42, NAP1L1, RSU1, SELENOK, SKA2, SMC4, SOD2, SSR1, STMP1, SUB1, THBS1, TPT1

Column: 13059_2018_1551_MOESM2_ESM.xlsx-RNA-seq-Additional_file_2_Differential_expression_of_polyadenylation_factors_with_quiescence
Caption: in 7dCI compared with proliferating fibroblasts (Fig. 1c, d), consistent with previous reports [9, **2**]  Expression of polyadenylation factors with quiescence. (XLSX 14 kb)
Genes (63): CDC73, DDX17, DDX20, DDX23, DDX39A, DDX3X, DDX5, DDX6, DHX15, DHX36, DHX9, EEF1A1, EEF1G, EIF2A, EIF3A, EIF3B, EIF3E, EIF3F, EIF3H, EIF3I, EIF4A1, EIF4G1, G3BP1, IFIT1, IFIT3, INTS10, INTS2, INTS3, INTS4, INTS6, INTS7, INTS8, INTS9, JUP, PABPC1, PABPC4, PABPN1, PAPOLG, PARP1, PCF11, PPP1CB, PRPF38B, PUF60, RBBP6, RBFOX1, RBFOX3, RBM25, RBM39, RBM7, SF1, SF3A1, SF3A2, SF3B1, SF3B2, SF3B4, SF3B6, SND1, SUPT16H, SYMPK, TAF15, WDR33, XRCC5, ZCCHC8

Column: 13059_2018_1551_MOESM10_ESM.xls-rud_10_diff_csv-Additional_file_10_Relative_usage_of_distal_polaydenylation_site_RUD_in_control_and_knockdown_cells; 13059_2018_1551_MOESM7_ESM.xls-rud_diff_p_ci_csv-Additional_file_7_Relative_usage_of_distal_polaydenylation_site_RUD_in_proliferating_and_contact-inhibited_cells
Caption: use of more proximal polyadenylation sites (Additional file 1: Figure S4C and Additional file **10**)  Alternative polaydenylation in knockdown cells. (XLS 309 kb)
Genes (1491): AARS1, AASDHPPT, ABCD3, ABCE1, ABCF2, ABHD12, ABHD13, ABRACL, ABT1, ACAD9, ACAT1, ACAT2, ACO1, ACOT8, ACOT9, ACP1, ACTB, ACTL6A, ACTR2, ACYP2, ADAM9, ADH5, ADI1, ADM, ADNP, ADSS2, AEBP2, AFG3L2, AGA, AGAP3, AGK, AHNAK, AK3, AKAP8, AKIP1, AKT1S1, ALDH16A1, ALDH7A1, ALG3, AMFR, AMIGO2, AMN1, AMOTL1, ANAPC11, ANAPC7, ANGPTL2, ANKLE2, ANKRD10, ANKRD17, ANKRD39, ANLN, ANP32B, ANP32E, ANTXR1, ANXA11, ANXA5, AP1B1, AP1G1, AP1S1, AP1S2, AP3D1, AP3M1, AP3S1, APH1B, APOBEC3C, APP, ARAF, ARF1, ARF3, ARFRP1, ARGLU1, ARHGAP18, ARIH1, ARL14EP, ARL4D, ARL8A, ARMC1, ARMC10, ARMC8, ARMC9, ARPC1B, ARPC4, ARPC5L, ARSJ, ASF1A, ASNSD1, ASXL1, ATF1, ATF2, ATF6, ATF7, ATG13, ATG4A, ATL1, ATP2B4, ATP5F1A, ATP5F1B, ATP5IF1, ATP5MC3, ATP5ME, ATP5MG, ATP5MJ, ATP5PF, ATP6AP2, ATP6V1B2, ATP6V1D, ATPAF1, ATXN3, AUH, AURKA, AZI2, B3GALNT1, B3GALT6, B4GALT7, B9D1, BABAM2, BACE1, BACE2, BBS7, BCAS2, BCL2L13, BET1, BEX3, BICC1, BIRC2, BLOC1S2, BMPR1A, BORCS7, BPNT1, BPNT2, BRAP, BRD2, BRD4, BRD7, BRD8, BRD9, BRI3, BRK1, BRMS1L, BROX, BSG, BTD, BTF3, BUD23, C11orf24, C18orf21, C19orf25, C1QBP, C1orf198, C1orf35, C20orf96, C21orf91, C2orf68, C4orf46, C8orf33, CALM3, CALR, CAMK2N1, CAND1, CAP1, CAPZA1, CARHSP1, CASP4, CASP6, CCBE1, CCDC127, CCDC174, CCDC25, CCDC59, CCDC6, CCDC90B, CCN1, CCNA2, CCNC, CCNL1, CCSER2, CD109, CD2BP2, CD47, CDC123, CDC37L1, CDC42EP2, CDC42EP3, CDC42SE1, CDC42SE2, CDC5L, CDC73, CDK1, CDK16, CDK5RAP2, CDS2, CDV3, CEBPB, CEMIP, CENPW, CEP20, CEP41, CEP43, CEPT1, CERS2, CETN3, CFAP298, CFL1, CHD3, CHD4, CHEK1, CHID1, CHKA, CHMP1A, CHMP4A, CHMP5, CHPF, CHTOP, CHURC1, CIAO1, CIAPIN1, CIBAR1, CIRBP, CIRSR, CISD2, CISD3, CIT, CITED2, CKLF, CLK3, CLK4, CLPTM1L, CLTA, CMPK1, CMTM3, CMTR2, CNIH1, CNIH4, CNOT1, CNOT10, CNOT8, CNRIP1, COA4, COA5, COA7, COA8, COG5, COG8, COL12A1, COL18A1, COL1A1, COL5A2, COL6A1, COL6A2, COL6A3, COMMD2, COMMD5, COMMD6, COMMD8, COMT, COPA, COPB1, COPS2, COPS3, COPZ1, COPZ2, COQ10B, COQ4, COX10, COX15, COX17, COX19, COX5B, COX7C, CPPED1, CRAT, CREB3L2, CRIM1, CRKL, CRLS1, CRTAP, CSNK1D, CSNK1G3, CSTF1, CSTF3, CTBP2, CTDNEP1, CTDSP2, CTHRC1, CTNNBIP1, CTSL, CUL1, CUTA, CUX1, CYB5D2, CYB5R4, CYREN, DBI, DBR1, DCAF10, DCAF6, DCAF7, DCTN2, DCTPP1, DCUN1D1, DCUN1D4, DDA1, DDOST, DDR2, DDRGK1, DDX1, DDX18, DDX21, DDX24, DDX27, DDX3X, DDX3Y, DDX52, DERL2, DESI1, DHDDS, DHX15, DHX30, DHX40, DHX9, DIPK1A, DIS3, DKK3, DLD, DMAC1, DMAC2, DNAJA2, DNAJA3, DNAJB1, DNAJB11, DNAJB9, DNAJC15, DNAJC21, DNAJC25, DNAJC5, DNPEP, DNTTIP2, DOCK7, DOK5, DPM1, DPP4, DPY30, DPYSL2, DPYSL3, DR1, DRAM2, DRAP1, DRG2, DTL, DUSP3, DYNC1I2, DYNC1LI1, DYNC2LI1, DYNLL2, DYNLT1, DYRK4, EAPP, EBAG9, ECE1, ECHDC1, ECHS1, ECM1, ECT2, EDC3, EEF1A1, EEF1B2, EFEMP2, EGFR, EGR1, EHD1, EHD3, EIF1AD, EIF1AX, EIF1AY, EIF2AK2, EIF2AK4, EIF2B5, EIF2S1, EIF2S2, EIF2S3, EIF4A1, EIF4A2, EIF4G1, ELAVL1, ELMOD2, ELN, ELOB, ELP2, EMC1, EMC3, EMC6, EMC7, EML1, EMP2, ENO1, ENTPD4, ENTR1, EPOR, EPRS1, ERBIN, ERGIC1, ERGIC3, ERI1, ETFA, ETS2, ETV5, EWSR1, EXOC2, EXOC5, EXOC7, EXOSC2, EXOSC8, EXT1, EXT2, FAAP20, FADS1, FAF2, FAM114A2, FAM219B, FAM3C, FAM76A, FARP1, FARSB, FAS, FAU, FBLN1, FBXO11, FBXO22, FBXO8, FBXW2, FGF5, FH, FILIP1L, FKBP3, FKBP4, FLAD1, FLOT1, FMC1-LUC7L2, FNDC3A, FOSL2, FOXK2, FPGT, FRMD6, FSTL3, FUNDC1, FXN, FYTTD1, G3BP2, GABARAPL2, GADD45GIP1, GALNT2, GAMT, GANAB, GART, GATAD2A, GATD3, GBE1, GCFC2, GDAP2, GET1, GET4, GGNBP2, GID8, GINS2, GIT2, GLB1, GLIPR1, GLIPR2, GLOD4, GLRX, GLRX3, GLRX5, GLT8D2, GLUD1, GLUL, GMFB, GMNN, GNA12, GNB1, GNB5, GNG11, GNG5, GNS, GOLGA2, GOLGA7, GOLIM4, GOLM1, GOLPH3L, GPALPP1, GPC1, GPN1, GPR180, GPR75-ASB3, GPRC5A, GPS2, GPSM2, GPX7, GRAMD1A, GRAMD2B, GRHPR, GRK6, GSKIP, GSN, GSTM4, GSTO1, GTF2F1, GTF2H5, GTF3C2, GTPBP8, GUK1, H2AC6, HACD1, HACD3, HADH, HADHB, HAT1, HBS1L, HCCS, HDAC2, HDAC8, HDGFL3, HDLBP, HEMK2, HEXA, HGSNAT, HIBCH, HIF1AN, HIGD1A, HIKESHI, HINT1, HLA-A, HMBS, HMGCR, HMOX2, HNRNPA0, HNRNPD, HNRNPH1, HNRNPH3, HNRNPM, HNRNPR, HNRNPUL1, HOXA10, HPF1, HPRT1, HPS3, HSCB, HSD17B11, HSD17B4, HSP90AB1, HSPA4, HSPA5, HSPBP1, HSPD1, HSPE1, HUWE1, IAH1, ICMT, ID2, IDE, IDH1, IER5L, IFRD1, IFT57, IL13RA1, IL1R1, IL6ST, IMMP2L, IMP3, IMPACT, ING1, INIP, INPP5K, INSIG2, INTS10, INTS11, INTS7, IQGAP1, IRS1, ISCA1, ISCA2, ISCU, ISY1, ITFG1, ITGB1, ITGB3BP, ITGB5, IVNS1ABP, JKAMP, JPT1, JTB, JUNB, KATNA1, KBTBD2, KCMF1, KCNK2, KCNMA1, KCTD10, KCTD20, KCTD9, KDELR1, KDELR3, KDSR, KHDRBS1, KHSRP, KIF13A, KLF3, KLHDC2, KMT2E, KNSTRN, KPNA2, KPNA6, KRR1, KYAT3, LAMA4, LAMC1, LAMP1, LAMTOR1, LAPTM4A, LAPTM4B, LARP1, LARP4B, LARP6, LARP7, LAYN, LEMD2, LEPROTL1, LGALS3, LHPP, LIN7A, LIX1L, LMAN1, LMAN2, LMBRD1, LMNA, LMO4, LMO7, LNPK, LONP2, LPIN1, LRPAP1, LRPPRC, LRRC59, LRRFIP1, LSG1, LSM6, LTA4H, LTAP1, LYPLAL1, LYRM2, LZIC, MACF1, MACIR, MACROH2A1, MAGOHB, MANF, MAP1A, MAP3K13, MAP3K7, MAP4, MAP4K5, MAP7D3, MAPK6, MAPKAPK3, MAPRE1, MARK3, MAT2B, MAU2, MBD1, MCCC2, MCL1, MCM4, MCMBP, MDH2, ME2, MEA1, MED10, MED29, MED7, METAP2, METRNL, METTL1, METTL13, METTL4, METTL9, MFAP4, MFSD1, MGAT1, MGST1, MICA, MIER1, MIMS1, MINDY3, MKLN1, MKNK1, MLF2, MME, MMP1, MMP14, MMP2, MOB4, MORF4L1, MORN2, MORN4, MOSPD1, MPC2, MPHOSPH6, MPRIP, MRFAP1L1, MRPL17, MRPL19, MRPL2, MRPL32, MRPL33, MRPL34, MRPL35, MRPL4, MRPL43, MRPL44, MRPL46, MRPL52, MRPS10, MRPS12, MRPS16, MRPS18A, MRPS18C, MRPS23, MRPS28, MRPS30, MRPS33, MRPS5, MRPS6, MRS2, MSMO1, MSN, MSRB1, MSRB3, MTCH2, MTFMT, MTFR1L, MTHFD1L, MTHFD2, MTHFS, MTMR6, MTO1, MTX2, MXD4, MXRA7, MYH9, MYO1B, MZT1, NAA38, NAGA, NAMPT, NARS1, NAV1, NBN, NBR1, NCBP1, NCBP2, NCK1, NCOR1, NDFIP1, NDRG3, NDST2, NDUFA2, NDUFA6, NDUFA9, NDUFAF3, NDUFAF4, NDUFAF7, NDUFB1, NDUFB9, NDUFC1, NDUFC2, NDUFV3, NECTIN2, NEMF, NENF, NFE2L1, NFE2L2, NFYC, NGRN, NIPSNAP2, NIT2, NKIRAS1, NKTR, NLN, NMD3, NMT1, NNT, NOAZFP, NOL12, NOL8, NONO, NOP10, NOP14, NOTCH2, NPC2, NR2F2, NRAS, NRDC, NREP, NSA2, NSD3, NSDHL, NSFL1C, NSL1, NSMCE4A, NT5C2, NTF3, NUBP1, NUDCD2, NUDT15, NUDT16, NUMB, NUP133, NUP160, NUP214, NUP37, NUP54, NUP88, NUSAP1, NUTF2, NXF1, NXT1, OARD1, OAZ2, OBSL1, OCIAD1, OGG1, OGT, OPA1, ORC3, OSBPL8, OSBPL9, OSER1, OSTC, OSTM1, OTUB1, OXA1L, OXCT1, PA2G4, PABIR1, PABPC1, PAICS, PAIP1, PAK1IP1, PANK2, PARP1, PARVB, PBDC1, PCDH18, PCGF2, PCID2, PCIF1, PCMT1, PCNA, PCYOX1, PCYT2, PDCD10, PDCD5, PDCD6, PDCL, PDE4DIP, PDGFRA, PDHA1, PDIA3, PDIA6, PDK2, PDLIM7, PDP1, PDSS2, PDXK, PEA15, PEBP1, PEDS1, PEX13, PEX14, PEX2, PEX7, PFDN1, PFN2, PGAP4, PGM2, PGPEP1, PGRMC1, PGRMC2, PHF19, PHF20, PHF23, PHKB, PHLDA1, PHLDB2, PHTF1, PHYH, PI4K2B, PIGH, PIGL, PIGP, PIGX, PINK1, PIP4K2A, PIP4P2, PITX1, PLA2G12A, PLAC9, PLEKHA3, PLEKHB2, PLPP5, PNO1, POGLUT1, POLDIP2, POLDIP3, POLR2C, POLR2H, POLR2J, POLR2L, POLR3H, POLR3K, POP4, POT1, PPA2, PPHLN1, PPIA, PPIF, PPIH, PPP1CC, PPP1R12A, PPP1R14B, PPP1R2, PPP2R1B, PPP2R2A, PPP2R3C, PPP3CA, PPP3CB, PPP6C, PPP6R2, PPP6R3, PPRC1, PRDX1, PRDX3, PRDX6, PRELID1, PREPL, PRKAR1A, PRKAR1B, PRP4K, PRPF38A, PRPS1, PRR13, PRR16, PRRC1, PRRC2B, PRRX1, PRXL2C, PSAP, PSG5, PSIP1, PSMA2, PSMC6, PSMD10, PSMD2, PSMD4, PSMD5, PSMD9, PSMF1, PSMG4, PSPH, PTBP1, PTCD3, PTMS, PTN, PTP4A1, PTP4A2, PTPN11, PTPN18, PTPN9, PTPRA, PTRHD1, PTS, PTX3, PWP1, PYM1, PYROXD2, QRICH1, RAB14, RAB21, RAB31, RAB35, RAB3B, RAB5C, RAB7A, RAB8B, RAB9A, RABEPK, RABL6, RAD1, RAD21, RAD23A, RAD23B, RAD51C, RALA, RAMAC, RANBP3, RAP1A, RAP1B, RAP1GDS1, RAP2C, RARS1, RBBP6, RBCK1, RBFOX2, RBM17, RBM18, RBM19, RBM23, RBM4B, RBM8A, RBMS1, RBX1, RCC1, RCHY1, RCN1, RCN2, RDX, RECK, REEP3, RFC5, RFK, RFT1, RFX5, RGMB, RGS4, RHEB, RHOT1, RHOT2, RITA1, RLIG1, RLIM, RMDN1, RMND5B, RNASEH2A, RNASEH2C, RND3, RNF10, RNF11, RNF114, RNF121, RNF126, RNF141, RNF145, RNF216, RNMT, RPAIN, RPL11, RPL12, RPL13A, RPL14, RPL19, RPL22, RPL22L1, RPL23A, RPL24, RPL26L1, RPL3, RPL30, RPL31, RPL34, RPL35, RPL38, RPL4, RPL5, RPL7L1, RPL8, RPN2, RPP14, RPRD1A, RPS18, RPS19, RPS23, RPS27A, RPS3, RPS4Y1, RPS7, RPSA, RPUSD4, RRAGA, RRAS2, RRBP1, RRP7A, RSPRY1, RSRC1, RTF2, RTL8B, RTN3, RTN4, RUVBL2, RWDD4, RXYLT1, S100A10, S100A16, S100A6, SAE1, SAFB2, SAMD8, SAMHD1, SAR1A, SARNP, SART3, SAT1, SAYSD1, SBDS, SBF2, SCAMP2, SCARA3, SCARB2, SCD, SCO1, SDAD1, SDC1, SDC4, SDCBP, SDHAF2, SEC11A, SEC22A, SEC22C, SEC23IP, SEC31A, SEH1L, SEMA3A, SEPHS1, SEPHS2, SERPINB1, SERPINB8, SF3A3, SF3B2, SF3B3, SFT2D2, SGMS1, SH2D4A, SH3BGRL3, SH3BP4, SHMT2, SHQ1, SIAH1, SIL1, SLC25A11, SLC25A13, SLC25A17, SLC25A38, SLC27A4, SLC2A1, SLC2A10, SLC2A3, SLC30A1, SLC30A9, SLC31A1, SLC35A2, SLC35B1, SLC35C1, SLC35F5, SLC35G2, SLC35H1, SLC38A1, SLC44A2, SLC66A2, SLC71A1, SLC9D1, SLIRP, SLIT2, SLU7, SMAD3, SMARCA1, SMARCA5, SMARCAL1, SMIM13, SMIM14, SMIM20, SMIM7, SNAP23, SNAPC5, SNAPIN, SNRNP25, SNRNP40, SNRPE, SNU13, SNW1, SNX21, SNX4, SNX5, SNX9, SOCS6, SOX4, SP100, SPACA9, SPART, SPCS1, SPCS2, SPON2, SPOUT1, SPPL3, SPSB1, SPTLC2, SPTSSA, SREBF2, SREK1, SRI, SRP19, SRP68, SRP9, SRR, SRRM2, SRSF2, SS18, SSBP4, SSU72, SSX2IP, STAG1, STAM2, STARD3NL, STAT3, STC1, STK17B, STK24, STK25, STMN1, STOM, SUCLA2, SUCLG1, SUGT1, SUMO1, SUN1, SUPT16H, SUPT7L, SYNGR1, SYNJ2, SYNJ2BP, SYPL1, TAF12, TAF2, TANK, TAPBP, TARDBP, TASP1, TAX1BP1, TAX1BP3, TBC1D15, TBC1D17, TBC1D19, TBC1D23, TBCC, TBX3, TBX5, TCAIM, TCEA2, TCEAL7, TCF25, TCF3, TCP1, TCTN3, TDP1, TEAD1, TENT2, TEX2, TEX30, TFAM, TGIF1, TGOLN2, THAP1, THAP5, THOC3, THOC5, TIA1, TIMM10, TIMM13, TIMM17A, TIMM21, TIMM50, TIMMDC1, TLE4, TLK1, TM2D3, TM9SF2, TM9SF4, TMA16, TMA7, TMED10, TMED5, TMEM101, TMEM106B, TMEM106C, TMEM107, TMEM123, TMEM126B, TMEM147, TMEM14A, TMEM14C, TMEM167B, TMEM179B, TMEM183A, TMEM230, TMEM248, TMEM35B, TMEM39A, TMEM43, TMEM53, TMEM59, TMEM87B, TMOD3, TMTC3, TMX3, TOMM22, TOMM34, TOR1AIP1, TP53I3, TP53RK, TPBG, TPD52L2, TPM1, TPMT, TPP1, TPP2, TPRKB, TPX2, TRA2A, TRA2B, TRAK1, TRAPPC2L, TRAPPC3, TRAPPC6B, TRIM27, TRIM32, TRIOBP, TRMO, TSEN15, TSLIG1, TSLIG2, TSNAX, TSPAN13, TSPAN31, TSPAN6, TSR1, TTC1, TTC39C, TTI2, TTYH3, TUBA4A, TUBB, TUBB6, TULP3, TUSC2, TUSC3, TWSG1, TXN2, TXNDC12, TXNDC17, TXNL1, TXNL4B, TXNRD1, TYMS, TYW3, TYW5, U2SURP, UBA3, UBA5, UBA52, UBA6, UBALD2, UBAP1, UBAP2L, UBE2A, UBE2D4, UBE2H, UBE2I, UBE2J2, UBE2K, UBE2T, UBE3B, UBE3C, UBFD1, UBL3, UBL4A, UBR2, UBR7, UBTD2, UBXN6, UCHL5, UCK1, UFC1, UFD1, UGGT1, UQCC2, UQCC6, UQCR10, UQCRC2, USP1, USP12, USP14, USP15, USP22, USP4, USP48, USP7, UTP3, VAMP3, VAMP4, VASN, VCP, VDAC1, VDAC2, VEGFA, VEPH1, VIM, VMA12, VMA21, VMA22, VPS26A, VPS26B, VPS33A, VPS4B, VRK1, VRK3, VTI1A, VTI1B, WARS2, WASF2, WBP11, WBP2, WDR13, WDR25, WDR3, WDR45, WDR5, WDR74, WDR77, WLS, WNT5A, WTAP, WWTR1, XPA, XPC, XPOT, YAE1, YARS1, YIPF2, YIPF5, YIPF6, YKT6, YME1L1, YRDC, YTHDF3, YWHAQ, ZBED11, ZC2HC1A, ZC3H14, ZC3H15, ZCCHC7, ZCRB1, ZDHHC3, ZDHHC4, ZDHHC5, ZDHHC6, ZDHHC7, ZER1, ZFAND3, ZFAND5, ZFP36, ZFP64, ZFP91, ZFR, ZFTRAF1, ZMPSTE24, ZMYM5, ZMYND19, ZNF143, ZNF146, ZNF174, ZNF226, ZNF410, ZNF480, ZNF544, ZNF576, ZNF655, ZNF688, ZNF830, ZNHIT1, ZNHIT3, ZPR1, ZRSR2, ZSWIM7, ZWINT

Column: 13059_2018_1551_MOESM3_ESM.xls-Table_S5_csv-Additional_file_3_Genes_showing_alternative_isoform_use_in_proliferating_versus_quiescent_fibroblasts
Caption: encoded within 1218 genes, with differential expression between proliferating and 7dCI fibroblasts (Additional file **3**)  Alternative isoform use with quiescence. (XLS 1401 kb)
Genes (1158): AAAS, ABCC3, ABCC5, ABCC6, ABCD3, ABHD10, ABHD3, ABR, ACIN1, ACOT11, ACOT9, ACP1, ACSF2, ACTR1A, ACTR6, ADAM10, ADAM33, ADAMTS12, ADARB1, ADAT2, ADCY9, ADD1, ADGRD1, ADI1, ADPGK, AGAP1, AGAP3, AGBL3, AGPAT1, AIG1, AK2, AK4, AKR1C1, AKR1C2, AKT2, ALDH3A2, ALDH7A1, ALPK1, ALPK2, ALS2, AMZ2, ANAPC5, ANKFY1, ANKRD17, ANKRD29, ANKRD36, ANKS6, ANKZF1, ANO6, ANP32A, ANTXR1, ANXA1, ANXA11, ANXA2, AOPEP, AOX1, APBA2, AQR, AR, ARGLU1, ARHGAP21, ARHGAP24, ARHGAP26, ARHGEF2, ARHGEF3, ARID3A, ARIH2, ARL5A, ARL6IP6, ARMC8, ARMCX4, ARPC2, ARRB1, ARSK, ASCC2, ASPH, ASXL1, ATAD3B, ATAD5, ATF6, ATG3, ATG4B, ATP2A2, ATP2B1, ATP5F1C, ATP6AP1, ATP6V0B, ATP8B4, ATXN1, ATXN2L, B4GALT4, BAG6, BATF3, BBIP1, BBLN, BCAR3, BCL6, BCS1L, BEND6, BET1, BFAR, BICD1, BID, BIN3, BOC, BOD1L1, BOP1, BRAT1, BRCA1, BSDC1, BTRC, C17orf67, C19orf25, C1GALT1, C6orf132, C6orf89, C9orf85, CALCOCO2, CALD1, CAMK1D, CAPN2, CAPN5, CAPN7, CASC3, CASK, CAST, CAT, CAVIN3, CC2D1B, CC2D2A, CCAR2, CCBE1, CCDC102B, CCDC25, CCDC32, CCDC40, CCDC50, CCDC80, CCNC, CCNH, CD44, CD46, CD81, CD99, CDADC1, CDC14B, CDC16, CDC42SE1, CDC42SE2, CDCA3, CDK12, CDK5RAP1, CDK5RAP2, CDV3, CEBPZOS, CENPV, CEP89, CERS5, CHEK2, CHM, CHORDC1, CHRM2, CHTOP, CIAO1, CIITA, CIRBP, CISD2, CKAP5, CLDN4, CLEC16A, CLEC2B, CLK3, CMBL, CNIH4, CNOT2, CNTLN, COA4, COA5, COBLL1, COG4, COL18A1, COL24A1, COL3A1, COMMD2, COMTD1, COPRS, COPS7B, COTL1, COX7A2L, CRAT, CRBN, CREM, CRTC1, CRYAB, CRYZ, CSMD2, CTDSP1, CTNNBIP1, CTPS2, CTSC, CTTN, CUX1, CWF19L1, CYBRD1, CYFIP1, CYLD, DCBLD1, DCLK1, DCN, DDA1, DDX39A, DDX56, DDX60L, DEAF1, DECR1, DEF8, DENND5B, DERL2, DGKE, DGLUCY, DHODH, DHX15, DHX30, DIMT1, DIP2C, DIS3, DLC1, DLG3, DMAC1, DMXL2, DNAJA4, DNAJB11, DNAJC19, DNAL1, DNALI1, DNM2, DNM3, DNMBP, DNPEP, DOCK5, DOK6, DPH3, DPH7, DPP9, DPY19L2, DPY19L4, DPYD, DPYSL3, DST, DTNB, DUOX2, DUSP22, DUSP3, DYNLL1, EBAG9, ECHDC1, ECHDC2, ECI2, EEF1A1, EFEMP2, EIF1AY, EIF1B, EIF2AK2, EIF3I, EIF3K, EIF4G1, EIF4H, ELMO1, ELN, EMP1, ENAH, ENDOV, ENGASE, ENO1, ENTR1, ENY2, EPB41L2, EPB41L5, EPHB1, EPS8L2, ERCC1, ERCC6L2, ERMARD, EVC, EVL, EXD3, EXOC1, EXOC3, EXOC4, EXOC7, EXOG, EXOSC2, EXOSC4, EXOSC8, EXOSC9, EXT1, EZH1, FAF2, FAH, FAHD1, FAM111A, FAM120AOS, FAM13A, FAM149B1, FAM177A1, FAM20C, FAM229B, FAM76B, FARP2, FASTKD1, FAT2, FAXDC2, FBLIM1, FBLN1, FBLN5, FBN1, FBRSL1, FBXL5, FBXO5, FBXW2, FCHSD1, FDPS, FEZ1, FGF1, FILIP1L, FKBP4, FKBP8, FKBP9, FLNB, FLOT1, FLRT2, FOCAD, FOXK2, FPGS, FRMD4A, FRMD6, FSTL1, FTH1, FUBP1, FUNDC2, FUS, FXR1, G3BP1, GAA, GABPB1, GALNT16, GAPDH, GAS6, GATB, GEMIN4, GET1, GFM1, GFM2, GGA1, GGA2, GGPS1, GLDN, GLI3, GLIPR2, GLOD4, GLS, GLT8D2, GLUL, GMPS, GNAS, GNL1, GPAA1, GPALPP1, GPBP1L1, GPC1, GPNMB, GPR107, GPT2, GRAMD1B, GRAMD2B, GRIN3A, GRK3, GRK4, GRN, GRTP1, GSDMB, GSDMD, GSK3B, GSTM3, GSTO1, GSTT1, GTF2IRD2, GTPBP3, GTPBP4, H4C16, HABP4, HAUS8, HBP1, HBS1L, HCFC2, HDAC1, HDAC5, HDAC8, HDAC9, HEBP2, HECW1, HERC2, HIP1R, HMGB1, HMGB3, HMGCL, HMGN2, HNRNPC, HNRNPD, HNRNPH1, HNRNPH3, HNRNPM, HPS1, HPS4, HRAS, HS1BP3, HSBP1, HSP90AA1, HSPA14, HSPA4, IDH3A, IDUA, IER2, IFI16, IFT25, IFT27, IKBKG, IL11, IL17RB, IL1R1, IL21R, IL33, IMP4, INF2, INHBE, INO80E, INPP4B, INTS3, INTS4, IPO7, ITFG2, ITGB1, ITGB1BP1, ITPKB, ITSN1, IVD, JHY, JKAMP, KATNIP, KCNAB2, KCNMA1, KCNS3, KCTD15, KCTD3, KCTD9, KDM1A, KDM3A, KHNYN, KIAA0513, KIAA0825, KIAA0930, KIAA1217, KIAA1549, KIDINS220, KIF13A, KIF17, KIF6, KLF13, KLHL7, KMT5B, KRABD4, KRT7, KXD1, LAMB1, LAMP2, LAMTOR1, LARGE1, LARP1B, LAS1L, LETM2, LETMD1, LGALS1, LGALS8, LIG4, LIMA1, LIMK2, LIMS1, LMBR1L, LMNA, LPAR6, LPCAT3, LPIN1, LRP1, LRRC41, LRRFIP2, LSM5, LTAP1, LTBP3, LTO1, LUC7L, LUC7L3, MACROH2A1, MADD, MAF1, MAGOHB, MALT1, MAP3K12, MAP3K8, MAP4, MAPK3, MAPK8, MAPKAP1, MARF1, MASP1, MAST4, MATR3, MBD5, MCC, MCCC2, MCM4, MCM7, MCU, MCUR1, MDGA1, MED13L, MEF2D, MEGF6, MELTF, MFF, MFN1, MGAT1, MGLL, MICALL1, MIMS2, MKKS, MKLN1, MLLT11, MLST8, MLX, MMS19, MNT, MON2, MORC2, MORF4L2, MPC2, MPRIP, MR1, MRPL27, MRPL37, MRPL50, MRPL55, MRPS11, MRPS18B, MRPS18C, MRPS30, MRRF, MRTFA, MSI2, MSL3, MSRB3, MSS51, MTA3, MTCH2, MTREX, MTX1, MVB12B, MVD, MYBL1, MYLK, MYO10, MYO15B, N4BP1, NAA15, NAA38, NAALADL2, NABP1, NADSYN1, NAGK, NASP, NAV2, NCAPD3, NCOR1, NCOR2, NDUFA10, NDUFAF6, NDUFB4, NDUFS2, NECAP1, NEDD4, NFE2L1, NFKBID, NHERF2, NHP2, NIBAN2, NIM1K, NISCH, NIT2, NKTR, NLN, NLRC5, NLRX1, NME6, NNMT, NOP16, NPEPPS, NPM1, NPRL3, NR1H3, NRG1, NRSN2, NTNG1, NTPCR, NUB1, NUCB2, NUDT1, NUDT16, NUDT4, NUDT5, NUMA1, NUMB, NUTF2, NXF1, OAS2, OAS3, OAZ1, OBSCN, OLFM2, OPTN, ORC2, ORMDL1, OSMR, OSR2, PAAF1, PABPC1L, PAICS, PAM, PANK2, PAPOLA, PAPOLG, PARD3, PARP9, PAXBP1, PBRM1, PBX1, PCDH7, PCDH9, PCNA, PCNT, PCOLCE, PDCD6IP, PDE4DIP, PDE5A, PDE7B, PDHA1, PDHB, PDXDC1, PDXK, PELI2, PES1, PEX1, PFKP, PFN1, PGM3, PHF19, PHF21A, PHIP, PIAS1, PIGF, PIGG, PIGH, PIGO, PIGP, PIH1D1, PIK3C3, PIN4, PIP4P1, PKP4, PLAGL1, PLCD4, PLCXD1, PLD1, PLEC, PLEKHA5, PLEKHA6, PLK1, PLXDC2, PML, PMP22, PNKD, PNPLA4, PODNL1, POLA2, POLE2, POLR2E, POLR3D, POLR3H, POMGNT1, POMT2, POU6F1, PPID, PPM1A, PPM1F, PPP2R1A, PPP2R2A, PPP2R2D, PPP2R5C, PPP3CB, PPP4R1, PPP5C, PPP6R3, PRCP, PRDM2, PRDM8, PREP, PREPL, PRIMPOL, PRKAR1B, PRKCE, PRKG1, PRMT2, PRPF39, PRPSAP1, PRR16, PRR3, PRRC2B, PRRX1, PRSS23, PRTG, PSG5, PSMA5, PSMA7, PSMB7, PSMC1, PSMC2, PSMD12, PSMD3, PSMD6, PSMG4, PTAR1, PTGR1, PTGS1, PTK7, PTMS, PTP4A1, PTP4A2, PTPA, PTPRK, PTPRQ, PTS, PWWP2A, PXN, PYGL, PYROXD1, QRICH1, QTMAN, RAB31, RABGAP1L, RABL2B, RAI14, RALGPS2, RAP1A, RAPGEF3, RARS1, RASSF1, RASSF5, RBBP4, RBFOX2, RBM17, RBM19, RBM25, RBM28, RBM39, RBM4B, RBMX2, RBSN, RCAN1, RCOR3, RECK, RECQL4, RER1, REV3L, RFXANK, RHBDF1, RHD, RHOBTB2, RHOBTB3, RIN2, RIN3, RIPOR1, RMI2, RNF115, RNF135, RNF20, RNF213, RNF34, RPL10A, RPL14, RPL15, RPL19, RPL22, RPL27, RPL28, RPL29, RPL30, RPL31, RPL34, RPL37, RPL37A, RPL41, RPL6, RPL7, RPL8, RPL9, RPLP0, RPS12, RPS14, RPS18, RPS23, RPS24, RPS25, RPS27, RPS27A, RPS27L, RPS4X, RPS6, RPS9, RSRC1, RTKN, RTN3, RTRAF, RUFY3, RUNX1T1, RUSC1, RUVBL1, RWDD1, S100A3, SACS, SAP30L, SAV1, SAXO6, SCAF11, SCAMP3, SCG5, SCLT1, SCN5A, SDC2, SEC61A1, SEC61A2, SEMA4D, SEPTIN9, SERHL2, SERPINE2, SERPINF1, SETDB2, SF1, SF3A3, SF3B1, SFPQ, SFSWAP, SFXN1, SGCD, SGMS1, SGSH, SGTB, SH3BGRL, SH3BP2, SH3GLB1, SH3GLB2, SH3KBP1, SH3PXD2A, SHISA5, SHMT2, SHROOM3, SIAE, SIL1, SIM1, SIN3B, SIRAL2, SIVA1, SKIC2, SKIC3, SLC13A3, SLC17A9, SLC25A14, SLC27A1, SLC29A1, SLC2A13, SLC2A9, SLC30A5, SLC30A9, SLC35G1, SLC38A10, SLC39A1, SLC3A2, SLC41A1, SLC6A16, SLC6A6, SLC7A7, SLC7A8, SLCO3A1, SLFN11, SLIT3, SMAD6, SMARCA2, SMARCC2, SMARCD3, SMC1A, SMG7, SMIM11, SMURF2, SMYD3, SNAP23, SNAPC3, SNRNP200, SNRNP70, SNRPA, SNRPA1, SNRPG, SNU13, SNX1, SNX32, SNX8, SOD2, SORBS2, SORBS3, SP1, SP110, SPAG9, SPIDR, SPON1, SPON2, SPTAN1, SPTBN1, SPTLC1, SREBF1, SREK1, SRP54, SRRM1, SRSF11, SRSF3, SRSF4, SRSF5, SRSF6, SRSF7, SRSF9, SSB, SSBP3, SSR2, SSX2IP, ST6GALNAC4, ST6GALNAC5, ST7L, ST8SIA2, STAMBP, STAMBPL1, STK24, STK25, STK3, STRA6, STX8, STXBP4, SUCO, SUFU, SUGP2, SUGT1, SVIL, SVIP, SYNE1, SYNGR1, SYNGR2, SYNJ2, SYNPO, SYNPO2, SYNPO2L, SYT15, SYTL2, SZT2, TACC1, TADA1, TAF8, TAGLN2, TANK, TARBP1, TBC1D8, TBC1D8B, TBL1X, TBX1, TBX3, TCAIM, TCEA1, TCF3, TCP11L1, TDG, TDP1, TERF1, TEX2, TFAP4, TFDP1, TGFBI, THBS1, THBS2, THG1L, TIAL1, TIMM17A, TIMM50, TIMP1, TJP2, TK1, TLN2, TMCO1, TMEM140, TMEM167A, TMEM18, TMEM230, TMEM245, TMEM248, TMEM41B, TMEM45A, TMEM59, TMEM80, TMEM87A, TMEM8B, TMEM98, TMX3, TNFRSF11B, TNFSF4, TNRC6B, TOR1AIP1, TOX4, TP53BP1, TPGS2, TPM1, TPM2, TPM3, TPST1, TRA2A, TRA2B, TRAPPC12, TRDMT1, TRIM14, TRIM38, TRIO, TRMT1L, TRMU, TRNAU1AP, TRPM4, TSC22D1, TSC22D2, TSLIG1, TSNARE1, TSPAN9, TSR1, TTC13, TTC7B, TTLL7, TUBB6, TUBGCP3, TUBGCP4, TWF1, TWIST1, TXLNA, TXNL1, U2AF1, U2AF2, UAP1, UBA5, UBB, UBE2D3, UBE2G2, UBE2I, UBE2J2, UBE2V2, UBE3A, UBE3B, UBL5, UBN1, UBTF, UCK2, UFD1, UMPS, UNC79, UNG, UNK, UNKL, UPF1, UQCRC2, USB1, USP15, USP22, USP24, USP3, USP47, USP7, UTP6, VCAN, VDAC3, VEGFA, VEZT, VIT, VPS13D, VPS26A, VPS26C, VPS28, VPS45, VSIR, VSTM4, WARS1, WASF1, WDR11, WDR19, WDR26, WDR46, WIPI2, WIZ, WRAP53, WSB2, WTIP, WWC3, WWTR1, XPO1, XPO6, XRCC3, XXYLT1, YARS1, YBX3, YIF1B, YME1L1, YPEL4, YTHDC1, YY1, ZBTB44, ZCCHC10, ZCCHC8, ZDHHC3, ZEB1, ZFAND5, ZFTRAF1, ZFYVE16, ZFYVE27, ZHX3, ZNF212, ZNF263, ZNF266, ZNF280D, ZNF283, ZNF302, ZNF326, ZNF333, ZNF346, ZNF423, ZNF43, ZNF44, ZNF451, ZNF483, ZNF606, ZNF706, ZRANB2, ZRANB3
